Gene lists read by software from the paper's tables and supplementary files (Rummagene). Names were converted to human gene symbols, whatever the organism studied; row order is not kept.

Genes (6): DNMT1 DNMT3A DNMT3B TET1 TET2 TET3
Column: 13287_2023_3278_MOESM5_ESM.xlsx-Figure_6B-Unnamed_0
Caption: are presented as the means ± S.E.M. calculated from the groups. P values < 0.0**5**  Additional file 5. Test information and values supporting the statistical graphs

Paper: PMC10068152
